Paper: PMC7799931
Source: Rummagene, which extracts columns of genes from supplementary tables. Genes are given as human symbols even where the study used another organism, and not in the table's order.

Column: TMDN_1_1197058.nxml--Unnamed_0
Genes (12): MT-ND6, MT-ND2, MT-ATP8, MT-ATP6, MT-CO2, MT-ND4, MT-CO1, MT-CO3, MT-ND5, MT-ND1, MT-ND3, MT-ND4L
